Paper: PMC7322050
Source: Rummagene, which extracts columns of genes from supplementary tables. Genes are given as human symbols even where the study used another organism, and not in the table's order.

Column: main.nxml--Protein_name
Caption: cells. The relative levels of target proteins were calculated based on the corresponding peptides (**Table 3**)  LC-PRM/MS confirmation of up/down-regulated proteins in well-differentiated normal human primary bronchial/tracheal epithelial cells compared with un-differentiated cellsSCELS100A8KRT10POF1BCLIC3
Genes (5): KRT10 POF1B S100A8 CLIC3 SCEL

Column: main.nxml--Protein_Name
Genes (75): MCM7 NASP LAMA3 CCDC124 DDX21 CAD MCM5 IFITM3 ZNRD2 SETSIP GOLIM4 NOP2 PFN2 UGDH ANXA6 INF2 FADS2 NT5E MCM6 PXN SRPK1 CFAP20 MMP14 CYGB SEMA4B FEN1 PARP1 AASDHPPT TRIP6 FERMT1 CORO1A HCLS1 LUZP1 F3 ITGA2 CCN1 CHORDC1 EFEMP1 TUBB3 HMGN1 TMA7 SLC38A1 PSAT1 MISP MAP1B MXRA7 FHL1 PHGDH IL1A ACACA LYAR PLP2 COL17A1 LAMB1 DDX39A CTPS1 KCTD12 FDFT1 PTMA SLC38A2 SMC1A LDLR PPP1R18 ARHGEF1 MCM2 STMN1 ASNS UAP1 PDIA5 HMGCS1 PALLD SRGAP2C LAMB3 XPOT DST
